Source: Rummagene, which extracts columns of genes from supplementary tables. Genes are given as human symbols even where the study used another organism, and not in the table's order.

Genes (23): B3GAT1 BTLA CCR2 CCR4 CCR6 CCR7 CD19 CD27 CD28 CD38 CD4 CD69 CD86 CD8A CR2 CXCR3 CXCR5 ICOS IL7R SDC1 TIGIT TNFRSF4 TNFRSF9
Column: BLOODA_ADV-2023-012118-mmc1.pdf-0-CD45

Paper: PMC11007439
